Paper: PMC11437828
Source: Rummagene, which extracts columns of genes from supplementary tables. Genes are given as human symbols even where the study used another organism, and not in the table's order.

Column: 12974_2024_3228_MOESM1_ESM.pdf-0-Gene
Genes (7): CHAT NANOG PAX6 POU5F1 ISL1 SOX2 MNX1
